Paper: PMC13713540
Gene lists read by software from the paper's tables and supplementary files (Rummagene). Names were converted to human gene symbols, whatever the organism studied; row order is not kept.

Column: 41375_2026_3101_MOESM1_ESM.pdf-16-ABL1
Genes (18): BAP1 CACNA1E CDKN1B CRLF2 CUX1 EED FGFR2 H3-3A IL7R KIT MEF2B NOTCH1 PHACTR1 PRPF40B RB1 SETD2 SRSF2 TLR2

Column: 41375_2026_3101_MOESM1_ESM.pdf-16-ALK
Genes (18): BCL10 CALR CDKN2A CSF1R CXCR4 EGFR FLT3 H3-3B IRF1 KMT2A MGA NOTCH2 PHF6 PRPF8 RET SF1 STAG1 TP53

Column: 41375_2026_3101_MOESM1_ESM.pdf-16-ARID1A
Genes (18): BCL11B CBFB CDKN2B CSF2RB DAXX EP300 FRYL HNRNPK IRF4 KMT2C MPL NOTCH3 PHF8 PTEN RHOA SF3A1 STAG2 U2AF1

Column: 41375_2026_3101_MOESM1_ESM.pdf-16-ARID2
Genes (18): BCL2 CBL CDKN2C CSF3R DCLK1 EPOR GATA1 HRAS JAK1 KMT2D MYB NPM1 PHIP PTPN11 RIT1 SF3B1 STAT3 U2AF2

Column: 41375_2026_3101_MOESM1_ESM.pdf-16-ASXL1
Genes (18): BCOR CBLB CEBPA CTCF DIAPH2 ETV6 GATA2 IDH1 JAK2 KMT2E MYC NRAS PIGA PTPRT RPL10 SH2B3 STAT5A UGT2A3

Column: 41375_2026_3101_MOESM1_ESM.pdf-16-ASXL2
Genes (18): BCORL1 CBLC CHEK2 CTNNB1 DICER1 EZH2 GATA3 IDH2 JAK3 KRAS MYD88 NSD2 NT5C2 PIK3CA RAC1 RPS6KA6 SMC1A STAT5B

Column: 41375_2026_3101_MOESM1_ESM.pdf-16-ASXL3
Genes (18): ABRAXAS1 BRAF CD79B CNOT3 CUL1 DNMT1 GIGYF2 IKZF1 KANSL1 LUC7L2 NF1 PAX5 PIM1 RAD21 RRAS SMC3 SUZ12 WT1

Column: 41375_2026_3101_MOESM1_ESM.pdf-16-ATM
Genes (18): BRCC3 CDH23 CNTN5 CUL2 DNMT3A FANCL GNAS IKZF2 KDM5C MAP2K1 NF2 PDGFRA PPFIA2 RAD50 RUNX1 SMG1 TERT XPO1

Column: 41375_2026_3101_MOESM1_ESM.pdf-16-ATRX
Genes (18): BRINP3 CDK4 CREBBP CUL3 DNMT3B FBXW7 GNB1 IKZF3 KDM6A MED12 NFE2L2 PDS5B PPM1D RAD51 SETBP1 SMPD3 TET2 ZRSR2

Column: 41375_2026_3101_MOESM2_ESM.xlsx-Supplementary_Table_2-Supplementary_Table_2_Frequency_of_mutated_genes_identified_by_whole_exome_sequencing_in_atomic_bomb_survivors_ABS_and_Control-1; 41375_2026_3101_MOESM2_ESM.xlsx-Supplementary_Table_3-Unnamed_7
Genes (597): A1CF ABCC5 ABLIM2 ACSL5 ACTRT1 ADAMTS14 ADAMTS19 ADAMTS4 ADARB2 ADCY4 ADCY5 ADGRG4 ADH1B AFAP1L1 AKAIN1 AKAP6 AKAP9 ALG11 ALG2 ALK ALS2 AMBP AMELX AMER3 AMOTL2 ANKFN1 ANKMY2 APC APOB ARHGAP10 ARHGAP24 ARHGAP35 ARHGEF28 ARID2 ARL13B ARL4D ARPC1B ARR3 ASAP3 ASPNAT ASXL1 ATP11B ATP13A5 ATRX AVIL B4GALNT4 BAD BAIAP3 BEAN1 BICC1 BLTP2 BOC BRICD5 BUB1 C6orf62 C6orf89 CACHD1 CACNA1A CACNA1B CACNG4 CACTIN CADM2 CALHM5 CAMK4 CASP2 CASP8 CCDC17 CCDC175 CCDC180 CD200R1L CD53 CD99L2 CDC14A CDH16 CDH20 CDH4 CDH8 CEACAM18 CECR2 CEP350 CEP70 CEP97 CES4A CGREF1 CHD5 CHEK2 CHM CHPF2 CHST3 CILP CKB CLRN2 CNTN3 CNTN5 CNTNAP2 COBL COBLL1 COG5 COL21A1 COL27A1 COL4A1 COL5A2 COL6A3 COL9A3 COP1 CORIN CPEB1 CPT1B CRB1 CRY2 CSF2 CSMD3 CTDP1 CTSV CTTNBP2NL CUBN CUL9 CUZD1 CWC27 CXCL5 CYP2U1 DCAF12L2 DCST2 DCX DDX4 DDX54 DENND1A DGKZ DHX34 DKC1 DLAT DMAC2 DMD DNAH2 DNAH3 DNAH6 DNAH7 DNAI1 DNAJB5 DNMT3A DOCK4 DOP1B DPYSL5 DSP DYRK4 EBF4 ECE1 EFHC1 EFNA5 ELAPOR2 ELP2 EML2 ENGASE EPB41L1 EPB42 EPG5 EPHA3 EPHA7 EPHB2 EPHX1 EPS8L1 EPS8L2 ESS2 ETNK1 EXOC2 EXOC3 EXTL1 EYS EZH2 FAM131A FAM193A FAM3B FAT1 FAT4 FBN1 FECH FGF4 FGFR1 FGFR4 FGG FH FIGN FLNB FLNC FLRT2 FMO3 FN1 FNDC1 FOXP2 FRMPD2 FSCN2 GABRA4 GABRG2 GAD1 GAL GFRA2 GLDC GMEB2 GNAS GNB1L GP1BA GPALPP1 GPBAR1 GPR158 GPR173 GRIA4 GRIN2B GRM1 GRM7 GSS GTF3C1 H1-3 HCN2 HDGF HHATL HMCN1 HNF4A HOMER2 HRG HS6ST2 HSD17B10 HSP90AA1 HSPBAP1 HSPG2 ICAM4 IDE IER3IP1 IGSF22 IL17RE IL26 IL36R IL5RA ILDR1 ING2 INHBA INO80B INS-IGF2 INSYN2B ITGA3 ITGA7 ITGAD ITIH1 ITPRIPL2 KALRN KANK3 KANK4 KCNAB1 KCNK1 KCNK10 KCNMA1 KCNN2 KIAA1586 KIF18A KIF21B KIF3C KIF4B KLC3 KLHL40 KMT2C KMT2D KMT2E KNTC1 KPNA1 KPNB1 KREMEN2 KRT39 KRT78 KRT82 KRT83 KSR2 KYAT1 LAMA4 LAMA5 LARP1 LCOR LDB2 LGALS4 LGR6 LHFPL1 LHFPL6 LHX3 LIPM LLGL1 LMF1 LMO7 LNPEP LPA LPIN3 LRGUK LRP1 LRP1B LRP4 LRP6 LRRK1 LRSAM1 LRTM3 LYST MAGEA1 MAGEB17 MAGEB4 MAP3K9 MAP7D2 MARS2 MC1R MC5R MED12L MEGF10 MEGF8 MET METTL1 MFSD12 MFSD6 MICAL3 MICU1 MIMS1 MORC1 MRC2 MRTFA MSH2 MTA2 MTCL1 MTMR1 MTMR4 MUC6 MYO15A MYOM1 NAA16 NAGA NCKAP1L NCOA1 NCOA6 NDUFAF3 NDUFAF5 NECTIN1 NEIL3 NEU2 NEURL1 NF2 NFATC2 NFE2 NFE2L3 NFRKB NID2 NINL NKX2-4 NLGN2 NOTCH1 NOTCH3 NPHP4 NR5A1 NRCAM NRIP1 NSD1 NT5C2 NUDT8 NUF2 NUP133 NUP188 NWD1 OBSL1 OPCML OR12D3 OR4K17 OR51S1 OR52B6 OR5AC2 OR5M3 OSCAR OSM OTOF OTOG OTUD6B P2RY10 PABPC4L PADI3 PAPLN PASD1 PATJ PCDH15 PCDH17 PCDHA12 PCDHB1 PCK1 PCNT PCSK1 PDGFRB PDILT PDZD2 PEG10 PELI1 PELP1 PHACTR3 PHEX PHKB PI4K2B PICALM PIM2 PIWIL1 PKD1L1 PKHD1 PKLR PLA2G4E PLCB3 PLCE1 PLCL2 PLD2 PLEKHA7 PLEKHG2 PLEKHG5 PLET1 PLPPR5 PLXNA3 PLXNB1 PLXNB3 PLXND1 PNMA8A POLD1 POLE POLR3B POMGNT1 POU2F2 PPARGC1A PPP2R3C PPP2R5E PRDM6 PREX1 PRF1 PROM1 PRRC2C PRUNE2 PRXL2A PTK2B PTPN23 PTPRF PTPRG RAB21 RABGGTA RALGAPA1 RALYL RASGRF1 RASGRP3 RB1 RBM15 RBM20 RBP3 RGS22 RGS4 RGS9 RIMS2 RNF212 RNF213 RNF25 RNH1 RNPEPL1 RP1L1 RTTN RYR1 RYR2 SACK1E SAMD14 SAMHD1 SAXO1 SCAP SCN1A SDK1 SDK2 SEMA5A SENP3 SEPTIN12 SEPTIN4 SERPINA6 SERPINB8 SETD1A SF1 SF3B1 SHANK1 SHQ1 SHROOM2 SHROOM3 SIGLEC1 SIGLEC8 SIK3 SIPA1L2 SKIC8 SLC16A7 SLC1A1 SLC22A12 SLC22A2 SLC28A3 SLC2A10 SLC2A12 SLC30A3 SLC38A11 SLC4A11 SLC4A9 SLFN5 SMC1A SMIM13 SMPDL3A SOHLH1 SORBS2 SOS1 SOS2 SP2 SPATA32 SPOP SPTA1 SPTB SPTBN5 SRPK2 STAT5A STAT5B STT3B SUSD4 SYNRG SYT4 SYT8 TAB2 TAF1L TAF3 TAL1 TAOK3 TAS2R13 TAS2R4 TCEAL5 TCERG1 TCTN2 TET2 TEX10 TFAP2C TGFB2 TGM2 TGM4 THNSL1 THOC2 TIAM2 TKFC TLCD3B TLL1 TLN2 TMC4 TMEM132E TMEM151A TMEM168 TMEM184A TMEM270 TMIGD2 TMUB2 TNFRSF19 TNRC18 TPST2 TRABD2A TRIM29 TRIML2 TRPM5 TSC1 TSC22D2 TSR1 TTN TUB UBE3D UBQLN4 UGT1A7 UGT2A3 UNC13B UNC80 USP8 VAV1 VAX2 VPS13A VPS13D WBP4 WDR87 WDR93 WNK3 WNT2 WRAP73 XPNPEP2 XRN2 ZBTB33 ZBTB34 ZBTB39 ZBTB41 ZBTB47 ZC3H13 ZDHHC14 ZEB2 ZFHX2 ZFHX4 ZHX3 ZNF280A ZNF318 ZNF536 ZNF597 ZNF682 ZNF829 ZNF865
